Paper: PMC9054653
Source: Rummagene, which extracts columns of genes from supplementary tables. Genes are given as human symbols even where the study used another organism, and not in the table's order.

Column: 41388_2022_2251_MOESM8_ESM.xlsx-JEG3_MTX-Target_Name; 41388_2022_2251_MOESM8_ESM.xlsx-JEG3R_MTX-Unnamed_2
Caption: Kinome siRNA screen data
Genes (654): ERN2 PI4KB WDSUB1 NLK ACVR2A TSSK6 CDK16 CDK4 RPS6KC1 CSNK1D EPHA3 CHKA STK32B MAPK13 BMPR1B PSKH1 MAP2K1 WNK3 BRAF SBK1 PCK1 RAF1 MYLK2 MAP4K5 DGKB EPHB3 ABL2 NME5 TYROBP TLK1 SPHK1 CSNK2A1 ACVR1B RPS6KB1 MAPK8IP3 IP6K2 BUB1 DAPK3 GK BMPR2 STK3 EPHA5 NUAK1 ZC3HC1 EPHA8 PIM1 ITPK1 RPS6KA3 PAK4 PRKAR1A LMTK1 PRKCZ TEK TBK1 WHR1 LMTK2 AKAP14 PRKDC PDGFRB CSNK2B MINK1 CASK ERBB4 MAP2K2 TEC BMP2K OXSR1 PLK2 MAP3K3 SGK3 LRRK1 NEK8 MAP3K5 CAMK1D LTK CDK6 PAK1 DTYMK XYLB NEK11 TESK1 SLK RPS6KA6 CALM3 PDK2 PRKACG CDK7 DAPK1 FER AKAP9 ADCK2 PIP5K1C TNIK TXK NRGN SPHK2 ITPKC PIP4K2A MARK1 EGFR ULK3 GCK CDKN1A KIDINS220 AKAP7 RIPK2 CIT STK38L DSTYK NRBP1 PDPK1 JAK2 PI4K2A MAPKBP1 DGKG C17orf75 DYRK1A STYK1 NRK STK32C WNK4 CDK15 RET TK2 GIT2 ATR CDK11B LATS1 IBTK STK25 PASK AKT3 ARHGAP26 IRAK2 SRMS AKAP3 DGKZ MKNK2 ITPKA GK2 ALK KDR CDKL3 MAP2K3 CAMK2A NAGK PIP5K1A MAPK1 NME7 SRC PDK4 STK31 HGS ACVR1 PMVK DDR2 PINK1 PIK3R3 HUNK ROS1 MAPK15 IRAK1BP1 TGFBR1 PACSIN3 TMPRSS15 MAPK12 EIF2AK2 PIK3R4 MAP3K1 PLAU MAP3K4 JAK1 CSNK2A2 SPEG ABL1 MERTK AXL SIK2 STK33 MAP3K6 LIMK2 STK26 CALM2 RIOK2 EPHA7 TYRO3 RIPK4 PFKFB4 MAPK11 STK11IP CDKN2B PIK3R1 AKAP11 MAPKAPK5 NUAK2 PIK3R2 CDK9 PHKG2 PRKCB CDC42SE2 UCK1 RFK VRK3 PIK3AP1 RYK ALPK2 ZAP70 CIB3 PIKFYVE CMPK1 PIK3CD CSNK1G3 CAMK1 GRK3 PANK3 MAP4K4 MAPK4 CDKN2A PRKD3 CDKN1B RIPK3 STK17A FASTK DYRK2 MYLK MARK3 MADD SHPK STK24 CDK14 PIP4K2C EPS8L1 ROR2 LMTK3 ULK2 GALK2 BTK PRKCA PIP4K2B GRK6 RPS6KB2 DAPK2 CLK4 PKN2 AKAP1 PKLR CHUK PIK3C2B ROR1 AURKB RPS6KA5 TWF1 ILK ARAF AK3 CDKN2C WEE1 PIK3CB ULK1 FRK TNK1 NME2 IRAK1 NEK2 PKIB CDKL5 MAP4K3 RPS6KA1 GKAP1 CDK5R1 PDK3 PDXK PRKAA1 CDKL4 AURKC SORCS3 FGFR3 STK38 IKBKE PRKCQ PKN1 RIPK1 AURKA MATK DGKQ CSNK1E CAVIN3 PTK7 PIK3CA STK16 MOS CKM CDK13 PDIK1L FGFR1 VRK1 CINP CDKL2 CHEK1 MAPKAPK2 CDC42BPB CDK10 CSNK1G2 HCK SH3KBP1 SRPK1 CLK2 ERN1 BRSK2 MAP4K2 HSPB8 VRK2 GRK1 PIK3C2G PRKCH PFKFB2 MAPK3 PICK1 EPHB2 PRKAG3 BCR FES MAP3K8 CERK RIOK3 CKS1B HIPK3 CDK5 PBK FYN PRKAG1 MASTL PSKH2 MAP2K6 CLK1 PIP5K1B MAGI3 KIT HIPK1 STK4 PRKRA SKP1 CAMK2D UHMK1 ADCK5 TIE1 DGKH PRKG2 CDK3 MARK4 PKIA PACSIN2 PLK1 AAK1 AKAP5 JAK3 MAK ADK STK17B CKS2 CKMT2 DYRK3 AKT2 ACVRL1 LIMK1 CAMK2B UCK2 FLT4 IRAK4 CSNK1G1 IP6K3 BMPR1A PDK1 GSK3B AK5 CDC42BPA STK10 PI4KA PRKCI ERBB3 CSNK1A1 DCLK1 WNK1 CLK3 PGK2 EEF2K UCKL1 TESK2 MAP4K1 TP53RK STK39 MAST3 ERBB2 AK1 CSK CDK5R2 EPHB4 EIF2AK4 PFKFB3 FCSK MKNK1 PRKD2 FGFR2 COQ8B MAP3K13 TSSK2 EIF2AK3 PFKL PKM PRKAR1B MAP2K7 EPHA1 MAPK10 BMX CHEK2 LAMTOR3 EPHA4 SNRK GRK7 YES1 CDK12 MAP3K11 TSKS NTRK2 NEK3 PACSIN1 MAPKAP1 PRKAR2B CDKN1C PFKFB1 ITPKB DGKE KHK PNCK PRKAB1 DCLK2 NEK6 MAPK8IP1 AKAP12 CIB2 RIOK1 CAMK4 CDK8 THAP12 PAK6 CDC42BPG STK36 ULK4 SMG1 TAOK1 GRK5 PRKAA2 PHKA2 MET RPS6KA2 ITK STRADB NEK7 MAPKAPK3 SGK1 STK11 BLK PHKA1 FLT3 PAK2 FLT1 MAP3K7 CAMK1G CDK19 CSNK1A1L HK3 PRP4K GRK4 PIK3R5 GUK1 RBKS PLK3 PDLIM5 DDR1 NEK9 TTBK1 TWF2 AK7 PANK2 MAP3K14 ROCK2 CDKL1 PFKP BCKDK MAP3K12 TAB2 GIT1 MARK2 NME1 CAMKK2 NME6 BUB1B NME4 TNK2 ALPK1 WNK2 CDKN2D MAP3K2 PRKACB ACVR2B EPHB6 ROCK1 MAST2 MAP3K10 RPS6KA4 PANK4 CDK2 LYN PKMYT1 AKAP13 PI4K2B MUSK LRRK2 DOK1 SRPK2 SYK MAPK9 IKBKG MELK STK35 EIF2AK1 MAGI1 ANKK1 TAOK3 AKAP10 RPS6KL1 ELP1 AK2 CAMKK1 MST1R PHKG1 STRADA AKAP8L DGKI PTK2B IKBKB PRKAG2 MAP3K9 NME3 AKT1 HK1 TRIO CDK20 PANK1 FGFR4 MAPK6 MAPK8IP2 MAPK8 GALK1 PHKB EPHB1 ZMYND8 PRKD1 PRKCE MARCKS PIK3CG MAPK7 LCK ETNK1 HIPK2 SKP2 TK1 ADCK1 PFKM GRK2 PKIG SGK2 HK2 PKN3 FGR PXK FN3K PRKCG PRPS1L1 LATS2 PDGFRA DCK DYRK1B MAP3K20 TLK2 TPK1 PAK3 TTBK2 AKAP8 PIK3C2A BRSK1 STK32A PRKCD IP6K1 PLK4 DMPK PTK6 PRKX CAMK2G TSSK3 CILK1 CALM1 KSR2 MVK UGP2 TAOK2 ETNK2 GSK3A PIM2 FN3KRP HIPK4 NEK4 CDK18 GNE PRKAR2A MAPK14 GAK PGK1 FLT3LG NTRK3 CHKB NTRK1 IRAK3 PTK2 TNNI3K TGFBR2 CNKSR1 DGUOK SRPK3 TRAF3IP3 NUCKS1 AKAP6 KSR1 TYK2 EPHA2 TAB1 MAP2K4 NEK1 DYRK4 DGKD PRKACA PAK5 MAST4 ATM AURKAIP1 PIK3C3 MAP2K5 DGKA TTK PRKAB2 CDK17 PRKG1 AKAP4 CKB

Column: 41388_2022_2251_MOESM5_ESM.xlsx-Sheet1-Gene_ID
Caption: Our functional network analysis suggested that JEG**3**  Supplementary Table 3
Genes (12): APC EGFR FGFR3 FLT3 MET ERBB2 NOTCH1 FGFR2 ALK RET PDGFRA ABL1

Column: 41388_2022_2251_MOESM3_ESM.xlsx-Sheet1-Target_Name
Caption: used the ΔΔCt method. A list of primers used is shown in Supplementary Table **1**  Supplementary Table 1
Genes (24): MDM2 MSH3 E2F1 ATR CHEK1 PRKDC TP53 CDK1 IFI27 E2F2 ATM RB1 MME DHFR XRCC4 CDK4 HPRT1 LIG3 MSH6 LIG4 CHEK2 CDKN2A ZCCHC9 MAGEA10
